Paper: PMC7838615
Gene lists read by software from the paper's tables and supplementary files (Rummagene). Names were converted to human gene symbols, whatever the organism studied; row order is not kept.

Column: fgene-11-619399.nxml--Gene
Caption: level of these DEGs. The primer information of the above genes is listed in **Table 2**  The information of PCR primer used for RT-qPCRCOL3A1BTG2IFI6SPARCASIPSOCS2FABP3CDKN1ACCDC80MX1LGALS1MX2PRKAG3PIM1LOXL2SDC4LOC10 2178315CISHMBPEBP1GAPDHβ-actin
Genes (20): SPARC, MX1, MB, LOXL2, PEBP1, MX2, CISH, SOCS2, COL3A1, GAPDH, BTG2, ASIP, PIM1, CDKN1A, FABP3, LGALS1, IFI6, SDC4, PRKAG3, CCDC80

Column: Table_1.XLSX-up-regulated-Unnamed_1
Caption: found to be differentially expressed when comparing ZB and LC goats (FDR < 0.05) (**Supplementary File 1**)  The up-regulated genes and down-regulated genes identified in ZB goats compared to LC goats  Click here for additional data file
Genes (53): PAPPA2, AK5, CLDN4, MX2, IFI44L, CUX2, GALNT15, CD5L, SOCS2, TIGD7, CDKN1A, PRG4, MANEAL, RPRM, TRIM66, EIF2AK2, BTG2, BDNF, NR4A1, CCDC146, FA2H, IFIT5, DUS1L, NETO1, CISH, RBM7, NR4A2, SMG1, IFI6, MX1, ASB14, TEX14, RORC, ADGRE3, HPCAL4, PIM1, PEBP1, CDO1, ZNFX1, ADRA2A, ACVR1C, PLAG1, TENT4B, SDC4, SIK1, IER3, SIGLEC1, POSTN, FMN2, TIGD4, CLEC4F, PLSCR5, RAP1GAP

Column: Table_1.XLSX-down-regulated-Unnamed_1
Genes (109): CCDC80, CTXN3, NHLRC1, ATOX1, DPEP2, HCAR1, HPDL, SPARC, DNER, BIRC5, UHRF1, CIB2, MYMK, SLC16A9, MKI67, SLC9A5, GGT7, PCDHB7, COL6A6, ANKRD13B, NOS2, PCDH12, RET, TPPP3, SLC7A10, AOAH, HHIPL1, TNNT2, TBC1D10C, ZNF488, CRLF1, GSDMB, KCNB1, CD6, FNDC10, DPYSL5, HCST, PAGR1, TMSB10, SMPX, PRUNE2, TM4SF18, SNCG, ATP2B2, KIF20A, SPON2, GREM1, ASPM, THOC6, EXT2, RBP1, FAM43B, C1QTNF6, FBN3, PRND, TOP2A, CD5, CRHBP, CHRNA3, CDC20, PLXDC1, TRDMT1, MRO, FNDC5, CPXM1, OSBP2, HEPHL1, COL21A1, ASIP, BUB1B, KCNF1, ASF1B, TMEFF2, LGALS1, RASL11B, GPX2, FABP3, CTSW, GZMM, SOX8, EMILIN3, COL3A1, TEAD4, AHCY, GNLY, CHRNG, ACCS, HIGD1B, NCAM2, KLK7, TECTB, ADAM12, PPP1R10, PIMREG, CAMK4, MSTN, INTU, RRM2, RHBDF2, TACC3, GZMA, PPP2R2C, CRTAM, PRKAG3, MB, LOXL2, FGF1, CDCA3, GZMH
